Paper: PMC12280381
Source: Rummagene, which extracts columns of genes from supplementary tables. Genes are given as human symbols even where the study used another organism, and not in the table's order.

Column: main.nxml-Table_2-Gene_Name
Genes (12): CASTOR1 LARS1 MIOS RRAGA RRAGB RRAGC RRAGD SESN1 SESN2 SESN3 SLC38A9 WDR24
